Paper: PMC12106256
Gene lists read by software from the paper's tables and supplementary files (Rummagene). Names were converted to human gene symbols, whatever the organism studied; row order is not kept.

Column: 12672_2025_2639_MOESM1_ESM.docx-0-Genes_up-regulated
Genes (15): AQP4, COL28A1, CXCL5, DAO, EFHC2, ETNPPL, FOXG1, GLP1R, IGSF1, KCNJ16, NTSR2, NWD1, P2RY12, SLC14A1, SLC6A11

Column: 12672_2025_2639_MOESM2_ESM.docx-0-Genes_up-regulated
Genes (18): AMH, BEST3, CPXM1, DLL3, F2R, FERMT1, ID3, KLRC2, LCAT, LPL, MTHFD2, MYH7, NDC80, PCDHGA8, PSMB8, TIMP4, TMEM100, UHRF1

Column: 12672_2025_2639_MOESM2_ESM.docx-0-Genes_down-regulated
Genes (20): AK5, ANKRD34A, CACNG3, CCK, CPNE6, GABRA5, GPR22, KCNIP4, KLHL1, MAL2, NEUROD6, NPY1R, NRXN3, OLFM3, PDYN, SLC30A3, SLC4A3, SOSTDC1, TRHDE, WIF1

Column: 12672_2025_2639_MOESM3_ESM.docx-0-High; 12672_2025_2639_MOESM4_ESM.docx-0-Tag
Genes (36): ABI3BP, ADCYAP1R1, ANKFN1, BBOX1, CD38, CNGA3, EDNRB, EPCIP, EYA1, F5, FIGN, GBP3, GFAP, GRHL3, GRIA4, HPSE2, KCNJ16, KCNN3, LIFR, MARVELD3, MASP1, MYH7, PCDH15, RGS9, SELL, SLC15A2, SLC4A4, SPARC, SSPN, SYTL4, TIMP3, TIMP4, TTC29, USH1C, VSIG4, WDR49

Column: 12672_2025_2639_MOESM3_ESM.docx-0-Down
Genes (9): BBOX1, CD38, FIGN, GFAP, KCNJ16, MASP1, SELL, USH1C, WDR49
